Paper: PMC12677704 (part 4 of 5)
Source: Rummagene, which extracts columns of genes from supplementary tables. Genes are given as human symbols even where the study used another organism, and not in the table's order.

Column: ADVS-12-e04088-s001.xlsx-S6-Unnamed_12
Genes (1366): NR2C2AP, ZNF101, SRP9, BUB1, NRIP3, CCNE2, ENO1, DNAJC2, TUBA1C, ZNF738, POMP, MGME1, PBK, BARD1, PPIE, CDC25A, ITGB2, VPS29, TMBIM6, MCM4, SPCS1, AP2S1, MRPL36, SAC3D1, GSTO1, PPIL2, PSMA7, CISD2, SLC16A3, DGCR6L, CLEC12A, CDCA7L, CHCHD2, SPN, MRPS33, IMPA2, TONSL, SMC1A, RPA2, NRM, FN1, SPAG5, WDCP, XRCC4, TMEM52B, PRPS1, RNF168, MCTS1, TOPBP1, CCDC18, DDX39A, HIRIP3, WDHD1, DUS1L, SLFN13, HADHA, COPS7B, TRMT10A, DCLRE1A, ANKRD13B, SAE1, EMC4, CCND3, GPAA1, GAR1, NOC3L, MDH2, MXD3, LCMT2, CDK4, RAB13, GALM, UBE2T, ATAD5, PFDN1, SLC38A5, SLC25A35, MTCH2, SMIM13, DEPDC1B, SP3, DMAC2, CENPH, UHRF1, MACROH2A1, RMI2, SMTN, DTYMK, SLC39A8, CCT2, PSMA5, ILF2, H2AZ2, MRPL23, CTNNA1, MPHOSPH6, LSM3, CHEK1, USP5, TST, MRPS28, MT-ATP6, TIMELESS, NDC1, EZH2, SMARCA4, CHAMP1, PDLIM7, IDH3A, SERF2, ZNF75D, SEC61A1, MCM2, CCNB2, EIF3I, PIF1, MPC2, RRP1, UBE2S, POP5, CENPE, CD38, PSMG3, KRT16, NDUFA11, RECQL4, ARL6IP6, NDUFB3, HAUS2, UQCRC1, TNNT1, NDUFC2, SLC25A11, PCNA, MSH2, CA14, CCDC137, YY1, ZNF623, PLCB3, SIVA1, H3C2, HCFC1R1, DCK, YWHAQ, H4C4, FABP5, FARSB, C4orf46, RFWD3, ASF1B, RFC2, TMEM109, CEP295NL, FANCC, PGK1, MAGOHB, PPIA, B3GLCT, RUSC1, PLAC8, MRPL11, PXMP2, GRIN2D, CCDC102A, RBX1, CMSS1, HDIP1, TIMM8B, UMPS, SUV39H1, CDCA8, EAF2, LMNB1, STAC3, DNAJC21, PKIB, ATP5MG, ABRACL, ZNF417, KIF4A, NUCB2, RRM2, UBE2L3, ESPL1, HELLS, CKAP2L, FANCI, DDIAS, ENSA, TMEM14A, CREB3L4, SNRPD3, CDCA4, VRK1, DHX15, CARMIL3, ZNF530, NEIL3, SCLT1, CD99, TPI1, TADA1, MT-CO3, SKA3, SIRT2, CFL1, SNCA, DENND10, PLEK2, CIP2A, XRCC5, PSIP1, LRR1, MRPL35, ALDH18A1, APOC4, POLD2, ALG3, HMGN3, COL17A1, NUP210, FKBP1B, CAVIN3, LRRC52, NAA38, TMEM167A, ATP5F1A, FIG4, TUBB, NOP56, ATP5MF, RSPRY1, HSD17B6, SPOUT1, TCN1, CEACAM1, NECTIN1, MRPS2, TMEM71, MAGOH, BRCA2, RASSF1, LTA4H, PLCG1, SGO1, HDGFL2, C9orf40, KIFC1, FBP1, SNRPB, SUCLG1, HAUS8, PPP5C, TMEM97, CCNB1, SEC61B, NUCLEOLIN, H1-1, H2BC17, PPP2R3B, SPA17, APH1A, CPSF6, CLCC1, DBI, VAC14, CCT5, CENPN, MLEC, TENT4A, VDAC1, TUBB4B, ATP5MC1, SMIM19, CLP1, UXT, L2HGDH, PSMC3, ALDH7A1, AK6, NUDCD2, MDH1, RCN2, NDUFA6, TSPO, ALDH1A2, PTGR1, SSNA1, WDTC1, BICD1, DCTPP1, LIG1, IDH1, ACTB, ENPP6, YWHAE, COPS3, AKR1C3, PIGV, PHF6, FSTL4, TMEM160, DNA2, POLE3, LRRC59, NFATC2IP, ACSBG1, COX6C, RBBP8, MARCO, CD52, MIMS1, C21orf58, MRPL22, BEND5, CDC20, TOMM5, ROGDI, CBR1, BCAT2, DNAJC9, NUP62CL, PRPS2, INCENP, NPM1, CAPG, SRR, MELK, CPA5, NDUFB2, COX7B, TPMT, TPX2, CHTF18, LRRCC1, CACNA2D3, EMC9, HMGA1, CALR, ELOB, IFI27L1, CENPP, HPRT1, NHP2, NUSAP1, BCCIP, NDUFAF6, ACD, OXCT1, TXNDC12, VARS2, USP19, H3C7, LYZ, E2F2, FANCB, CAMK1, RPA1, PPP4C, SUPT16H, NUBP2, PGP, H2BC3, HMG20B, COX4I1, GMPS, PCMT1, H3C3, TMSB10, ARHGAP11A, POLR2K, NETO2, ALKBH1, INTS13, HADH, SH3BGRL3, FANCA, SF3A3, ITGB7, POGLUT3, RAD51C, MS4A4A, ITLN1, CENPA, TICRR, RHEB, C1QBP, FAM107B, ARL6IP1, CNPY2, DAZAP1, CEP57L1, CRAT, CORO6, CHAF1B, PPP1R1C, RPL39L, SET, CEP55, CBX1, DONSON, ZMYND19, TAB1, MCM10, COX6A1, HNRNPR, MCM3, IL11, USB1, HINT1, PLK1, ZWINT, S100A10, OIP5, COQ2, EXOSC10, MARVELD1, LAGE3, MYL6, CCDC34, EEF1AKMT2, MCEMP1, MAZ, WDR18, MRPS12, AGPAT5, MKI67, FIGNL1, MNS1, ANKRD13A, ZNF93, IGFBP2, NSDHL, UTP23, ALG5, GSTP1, CSTA, RUVBL1, GINS3, NDUFB4, CDK2, OTULINL, PRIMPOL, MDC1, RNPEP, TEX30, ATAD2, NASP, FANCG, VPS26A, TLE1, BCL2L12, FASN, TYMS, ATP5PF, MT-CO2, TRAIP, RPN1, IFRD2, TMEM106C, HMGB2, AUNIP, PSMD4, GTPBP3, BRIX1, ATAD3A, UQCR10, MRPL19, RIN1, RAB38, NUP107, TUBB6, COXFA4, ADSS2, POLR2F, NMI, CENPW, SLFN11, TMSB4X, SMC4, CENPU, RAD54B, AICDA, PPP1CC, DUSP11, KIF15, TUBG1, AASDHPPT, SPC24, NCAPG, SF3B4, TMPO, MRPL51, RAD1, TCEANC2, PHF19, XRCC3, HAPLN3, HINT2, CEP78, COX5B, RASSF7, BUB1B, PMM1, ANP32E, RNPS1, MCM5, PRDX4, MTHFD1, TFDP1, PAICS, PARPBP, TOR1A, HMGB1, FAABTP, CLEC5A, CPSF3, H1-5, RUMY4, CSE1L, ASPM, H4C3, ATRAID, FEN1, POP7, CNIH4, ALAD, SNRNP25, RAD51AP1, ITGAM, RRM1, IMPDH2, H2AZ1, CCDC25, CEP131, FN3KRP, POLR2I, MCM6, SNRPD1, PPP2R5D, ACTL6A, ANAPC5, CASKIN2, GINM1, CASP6, SLC35B4, MASTL, UBE2I, CCNE1, LPL, EFCAB11, S100A9, GINS1, R3HDM1, PPBP, TPRKB, NEMP2, TRIM28, PSMB6, SPTSSA, ALYREF, DDT, LMNB2, PSRC1, LAP3, MRPS6, LDHA, MRPL2, RNF167, PPIL1, NUP62, CALU, TBC1D31, CORO1A, CHAF1A, TACC3, COMMD4, RECQL, STMP1, EIF5A, HTATSF1, WBP11, PRKDC, XPO1, ARMC5, ACAP3, HERC5, SRSF9, COX7A2, EIF2S1, LSM5, NUDT5, COPG1, MCM8, NFATC4, ACAT2, LBR, ENY2, FANCD2, H3C8, ALDH1L2, RANBP1, MYDGF, KIF22, NNT, H1-3, SCMH1, USP39, KIF14, HMOX2, CARHSP1, UBL5, LGALS1, ELOC, MRPL16, KRI1, CKLF, POLR2D, GGH, DHRS4, KNTC1, COQ3, MPDU1, GPN3, POLE4, UBE2V2, UCK2, MBLAC1, RBL1, GLRX5, XRCC2, SDF2L1, NIF3L1, PTTG1, SUMO1, BRCC3, PSMD12, PKMYT1, EXOSC8, HSD17B11, SPCS3, SERPINB10, EXO1, DEPDC1, LLPH, PXK, SPP1, NUF2, NUDT15, WDR76, PDCD5, PHPT1, HK3, NDUFAB1, MEN1, NOP58, ITGA5, HDGF, NEURL1, POLD3, ZNF773, RBBP4, TMSB4Y, COX6B1, SLX4IP, FAM111B, PFN1, H2AC13, NOC2L, ANLN, CDC7, CASP2, ERCC6L, SRSF10, RALY, MNDA, ZWILCH, PPM1G, NUDT11, H2AX, WRAP73, CENPX, PLK4, ARHGEF39, NEURL1B, POLR2J, NXT2, SLC26A2, PARK7, SLC22A4, RPS27L, PHGDH, ATP5F1B, CDKN2C, ARHGAP33, CEP83, PDIA3, CXCL3, GNG5, SNRPC, EMP3, KIF20A, SAP18, MRPL58, ACOT13, KIF2C, CBX5, NUP54, RTN3, PRPF19, TESMIN, HDGFL3, RFC1, SPATA33, ASH2L, CCL23, SNX3, AHCY, APEH, TELO2, PIN1, NABP2, C1orf54, DSN1, TRAPPC2L, DUT, PAFAH1B3, CFAP119, YEATS4, CDC6, CD53, TEDC1, ATG3, MZT2B, ICMT, GMNN, MYO19, TMED9, MLH1, ELANE, ZNF367, RFXANK, RHNO1, CHMP6, HENMT1, ARMC6, MRM1, PRPF4, CPAP, UCK1, PSORS1C1, HIGD2A, SNRPG, MAP1S, CCDC14, FANCM, ITGB3BP, TECR, SELENOI, SUMO3, NDUFV1, DPY30, THBS3, KLHDC4, E2F8, SNAPC5, CEP57, LAMTOR2, SANBR, MPHOSPH9, UQCRQ, SF3B3, NUCKS1, MRPL13, CKS1B, IDH2, NDUFA1, FAM76B, VAMP8, PUF60, PYCARD, KIF24, NAA20, ARPC4, AGPAT2, POLQ, DLGAP5, ACYP1, ERLIN1, TOP2A, OPA3, C17orf75, ROMO1, NCBP1, TTK, CLECL1, MAD2L1, C22orf39, GTPBP2, COX8A, CEBPZOS, SUV39H2, ATP1B3, SMC2, SRSF2, ARPC5L, MAP3K12, COPS8, IQGAP3, MRPS22, RCCD1, METTL3, CHRNA3, KHSRP, NUTF2, KIF11, ZNF749, EMC1, HAT1, TIMM13, MYBL2, GPKOW, ORC1, SLC71A2, KPNB1, MRPL55, CEP63, MZT1, GINS2, VCAN, CDCA5, TEDC2, ARHGDIB, TPM3, KIF23, CDCA3, CDCA2, EME1, EIF2S2, CKAP2, VPS16, GTSE1, PDE12, PDIA6, CMAS, SAMHD1, SLBP, RTN4IP1, PSMC3IP, STYXL1, NAA50, APOBEC3B, INHBA, SYCE2, C1orf21, PPP1CA, BANF1, SEH1L, CBX2, VKORC1, ETFB, RAD23B, EBP, CKS2, NDUFB6, MZT2A, RIBC2, CENPF, SPDL1, BOLA1, CDK1, PRDX3, PRC1, PSAT1, PINX1, SLC25A24, UNG, H3C11, ARPC2, RNF26, LDHB, PSMB2, QSOX1, DCAKD, COL9A3, SLC36A4, E2F1, S100A4, ECT2, LY6E, BRCA1, NDUFB8, XRCC6, HDAC6, RSRC1, DIAPH3, CLEC11A, SLC25A10, DCLRE1B, ORC6, GAPDH, THAP5, BRME1, MEA1, LSM2, JPT1, PRR11, TIMM10, CEP152, NUP153, PTPN7, DNPH1, FAM234A, ATP23, GRN, SHMT2, ACAT1, SNAPIN, PXMP4, CIAO2A, PAQR4, H2BC14, GLB1L2, RPP30, PSMB9, BLM, ANKRD35, TIMCC, KPNA2, U2SURP, RRP36, RPIA, USP1, BTG3, FADS1, SRSF1, PLP2, FARSA, RAC2, PSME3IP1, KIF20B, TAOK2, TALDO1, CNP, HNRNPA2B1, AGTRAP, REXO5, LSM6, EIF2B3, VSIG10, MGST2, DYNC2I2, CCDC167, POLA2, VDAC2, AURKB, PSMA4, CENPI, GGCT, PCLAF, WDR54, CTPS1, NDC80, EFTUD2, KIF18A, SLC29A1, C18orf54, CLIC4, HJURP, AAAS, PSMB3, ATP5PD, GEN1, ACOT7, NUDCD1, TIMM50, OAZ1, CDT1, HNRNPF, RAD21, NCAPD3, NSD2, NT5C3A, GPC5, HROB, TNFSF15, ERP29, CASP3, POLE2, MYLK, TAF12, MT-CYB, HYI, MIS18BP1, SLC25A5, ZNF726, ARL2, UBQLN4, CYC1, TTF2, TTC32, NBPF15, ANP32B, RETN, ERH, NDUFA3, ANXA2, SIGMAR1, RIF1, HNRNPD, SLC39A7, PCDHB13, TROAP, RACGAP1, ISCA2, NUP188, CALM2, LYPLA1, TMEM258, STOML2, CENPO, SMC3, PDE6H, KRABD1, EBPL, PEX2, TMEM254, PDIA5, BRIP1, ASRGL1, MND1, PKM, CEP295, MCMBP, RPL35, BORCS6, PA2G4, KNL1, METTL26, ZDHHC12, NME1, PSME2, HMGN2, H2BC9, ARMC1, DERL3, YWHAH, SF3A2, SASS6, RRP7A, CBX3, FADS2, HNRNPAB, AP1S2, SPATA32, RNASE2, TK1, THOP1, PRMT3, JPT2, PIM1, CHRM5, COTL1, SGO2, TIMM23, DHFR, SH2D1A, ADAM15, IMPDH1, PAXIP1, BTF3L4, ACTR2, CDK5RAP2, PARP1, RHOA, NDUFS2, RBBP7, FOXM1, UBE2C, CKAP5, CENPQ, TRAP1, FDPS, RUVBL2, KHDC1, SMIM30, KIF18B, ARPC3, TMEM25, PPIL3, SKA1, SYTL4, MAP2K1, RNF8, ZCRB1, CTNNBIP1, ERAL1, MRPL10, NDUFB7, MTFR2, MTBP, TCERG1, SSRP1, PPT1, CD47, ZGRF1, SAPCD2, AKIP1, PPIH, CTBP1, GUSB, MRPS9, DBF4, UBE2A, KNOP1, ATP5MJ, HAUS1, CCT6A, GMPPA, TPGS2, TCF19, RFC5, TSLIG3B, ODF2, HMGB3, POC1A, PRPF38A, PSMB8, ECI1, THUMPD3, SCOC, CIT, RPA3, QSER1, NIPA2, CYBA, CAAP1, AGK, MCM7, CLIC1, HNRNPK, NUP37, PFAS, MEFV, HSP90B1, SMC6, NDUFB1, FKBP7, STMN1, FKBP3, YIF1B, SHCBP1, DERA, SRD5A3, ANP32A, PACSIN3, TUBA1B, DMC1, HMGN1, ISOC1, SAAL1, SPC25, PRIM1, H3C10, CDC25B, CCNA2, EEF1E1, BLOC1S1, RABGGTA, BIRC5, LIMD2, AURKAIP1, SLC35F2, IFT25, CCNF, SRPK1, MPO, TAGLN2, RWDD1, SMARCAD1, HEXB, NDUFAF1, KNSTRN, CXCL5, ERAP2, VDAC3, NTAN1, WRAP53, LSM4, ACTR3, POLR2L, YDJC, PARP2, XPOT, S100A8, MGMT, PNKD, RANGAP1, PIMREG, STEAP1, GPSM2, DCXR, AKR7A2, GLRX2, BMP8B, SKA2, GINS4, CDC25C, CNNM3, RAD54L, MIS18A, DEK, RPN2, APEX2, ALOX5AP, PAAF1, TBCEL, NRL, ATP5PO, ATPAF1, MMS22L, FAAP24, RAN, PHF7, P4HB, POLR3G, NCAPG2, SNRPF, NSMCE4A, ARPC5, SNRPE, UBR7, C5orf34, RABIF, HYAL1, IMMT, RNH1, AURKA, ATP5IF1, HAUS5, NEDD8, CALM3, RAB1B, PTMA, DCPH1, TGFBI, RPL26L1, SZRD1, SNRPA, SLF1, FAM111A, COX20, SNRPD2, WDR5, CDC45, ZNF273, CMPK2, H2AJ, NDUFB11, ZMYND10, CENPK, COPRS, ARF6, ADISSP, HNRNPA1, XRN2, RRP9, MRPS11, NME4, NCAPH, NANS, GFM2, EIF4EBP1, SNRPA1, TRIP13, ESCO2, CDKN3, ATP5MC3, FBXO5, FAM32A, SCCPDH, CSTF2, AK3, CENPS, CBR3, TAF9, UQCC3, GCDH, SMARCC1, HMMR, SNRNP40, DTL, CENPL, POLR3K, AP1S1, E2F7, ANAPC11, CD180, SLC16A7, BRI3BP, ELOVL3, H2AC14, NEK2, LMAN2, TIMM17A, DDX11, SPINK6, UQCC2, ARHGEF19, DDX23, WEE1, STPG1, DNMT1, POC5, MGST3, BUB3, CACYBP, HIKESHI, HDHD5, RFC3, GNPAT, LSM7, NUDT1, PSMA3, VCF2, CDK2AP2, LRRC45, ASPH, KIAA0825, TAF15, CLSPN, RTN1, PPP1R14B, NCAPD2, EIF6, SART1, USP13, NEXN, MT-CO1, CDCA7, MRPL37, DHCR24, ZDHHC16, DSCC1, RFC4, BOLA3, NRGN, LAMP5, HNRNPA3, PRDX2, THOC3, CENPM, ATP5ME, TUBGCP5, H2AC12, EGFL8, POLE, TXNDC17, IP6K1, ATP8B3, MRPS18C, BZW2, FANCL, LYPD1, SRRM1

Column: ADVS-12-e04088-s001.xlsx-S6-Unnamed_14
Genes (823): RPS28, ALS2, REPS1, TMEM44, ALAS1, CTSG, KCNH2, RPL23, SYT5, ST8SIA6, RPL34, CRBN, GALNT3, PBX1, ESR2, ERVFRD-1, TDRD3, OSBPL7, FXYD1, WSCD2, DNTTIP2, MTCL1, AP1S3, PVALB, RPS4X, ARMCX3, NUMA1, SLC38A11, SRP14, CD22, HNRNPA1, HYI, RAB37, GPD1L, ADGRE2, HYAL3, ABHD17B, RPL18A, BEX4, CLGN, CRPPA, MAGEE1, LTC4S, HSP90AB1, ERG, SEMA7A, LMOD3, RPS21, EMID1, CCDC184, MYL4, TIMP1, DYNLL1, HSPB9, C21orf91, VAT1, PFDN5, KLF2, MITF, RPL10, RPL15, DYNLT2, RACK1, DMWD, DRD2, CCDC68, BCAN, RPL5, ZCCHC12, CDKN2AIP, CIRBP, CCDC194, EIF4B, ITGA2B, ALDH1A1, SLC37A3, UBA7, ANKRD42, RPL13, RRAD, CDC26, RPS3, MEGF11, MLPH, STXBP6, ARHGAP25, ITM2A, ANKDD1B, NMT2, RPS25, CNKSR1, RALB, ANXA6, HSPA1A, SLC26A2, FAM110A, FREM1, TBPL1, B4GALT5, TRIM63, NSG1, DNAJB1, SLC44A1, SSR4, POPDC2, ESYT1, BATF, NDEL1, WNT11, CTSD, ZNF462, EIF4A2, RPS15, TESC, SORBS1, RAB3C, MSRA, PCMT1, ANXA11, PWWP2B, TRAF3IP3, HPGD, SPIN4, PPDPF, CD63, TTI1, MYB, NAP1L5, GSTM5, INKA1, RAB34, CELF4, RPL21, TOMM7, ABHD14B, RHEX, DPP4, TESPA1, CFAP210, DEXI, ZNRF1, DDX3Y, GNA14, UBE2S, PHF20, CAVIN1, OR8G5, RHOJ, NAP1L3, SERPINI1, ZNF420, KRT10, ZSCAN12, MAOB, IL5RA, GMPR, TSPAN7, HOXA10, RAC2, NOP53, FAIM, CCL28, CST7, TAL1, ZNF154, ZNF324, AHI1, TSLP, GCNT4, EPAS1, CADPS, MFSD2B, FAM43A, SLC18A2, SPON1, STX1A, RHOBTB3, ZNF660, MCTP2, ELOVL6, SOX13, S100A6, ZFAND1, CD200R1, TNFSF14, CMPK1, SMIM10, TMEM200B, ADAMTS7, ADGRL1, ST8SIA1, CNST, COBL, LAPTM4A, GFI1, HLTF, CACNA2D2, PDE7B, RFTN2, SNURF, TTPAL, P4HA2, NIBAN2, TSEN54, RPS27, MAPK11, FKBP4, ATP2A3, ZNF850, FTH1, DAPL1, RPS4Y1, RPL18, COBLL1, PAG1, PLIN2, RSL24D1, PARP4, DACH1, AGAP1, ANP32E, CDC42EP3, RD3, LETM2, BSPRY, CNIH1, PRSS1, RPS14, RNF144A, HPGDS, H3-3B, STX3, CATSPER1, RAPGEF2, DLC1, ZNF394, GNB5, TLDC2, PIK3R6, RENBP, PRDX6, IFITM2, SNRPN, JPH4, SPTB, HOXB2, JAKMIP2, LRRC2, MACIR, RPL36, ADARB1, HNRNPA2B1, ZNF440, DNAJC19, TCEA3, RNF187, WNK3, ADAM12, CNBP, MYO5C, PDE3A, KANK2, P2RX1, SIK1, NEDD4, RBMX, PRKCB, CCDC141, NT5M, FXR1, ZNF578, PALM2AKAP2, RAB27B, GALC, MSX2, NAP1L2, ANXA4, PLGRKT, SLC27A2, TMOD1, STXBP5, TMEM91, LLGL2, DIP2C, NBEAL2, CDK15, PDE3B, ST13, LASP1NB, RUSC2, EPB41L4A, CSNK2A2, RHBDD2, TEC, RPL11, HEG1, TCP1, EVPL, NACA, EFHC2, FXYD7, ASIC3, VWA5A, PLXNA4, CD69, VWA5B2, RPL8, CACNA2D1, STARD10, AIFM3, PBXIP1, CD48, PIK3C2B, FZD3, TENT5A, ZBTB32, SARAF, ZNF580, MAP1A, INTS6, SLC8A3, FCER1A, RPS29, RHOH, LMO4, PTH, SCIN, PAQR5, HSPA5, HPSE2, PRIM2, NDST2, PTMA, VIM, TMEM108, CMA1, PTGER2, KCNK17, SPECC1, SVIP, HAGHL, TMEM273, PDCD7, HSPA1L, FASLG, ZNF821, ATP8B2, SLC45A3, ACSL4, SERP2, GGT1, MT-ND4L, ZNF282, ZC3HAV1, GAL3ST3, ADCYAP1, TMEM238, AQP11, FMO2, SLC14A1, IFFO2, ITK, MEIS2, CYP7B1, RPL13A, GDF11, NR4A1, BIRC3, GPRASP1, MBTPS1, ADGRB2, CNRIP1, PTGS1, KLRF1, ITGA9, HOXB4, ELOVL7, RPL4, ZNF12, SLC30A2, ITM2C, LEO1, KIT, KMT2E, ATP1A2, CFAP36, RAB44, G3BP2, NAA80, GCSAML, KBTBD4, TNNI2, RPS3A, ANKRD28, TSPAN32, EEF1D, ARHGDIB, GRK2, TMEM266, TMEM233, ATP6V1F, SMAGP, H3-3A, SSR2, MATK, TIE1, TNFRSF18, MAPK6, HSPA6, MBOAT7, ZNF704, FOXP1, TPSD1, CLIC1, THRA, IL13, HAX1, ANXA1, RPS20, MAST4, FOXJ1, HEY1, FAIM2, DHH, GRAP2, SLC7A4, RPS13, ZNF664, ENTHD1, BMP2K, AKAP13, GATA2, MIB1, UTS2, OSBPL8, ANKRD27, RASGRP4, OAF, RPL14, ATP6V0A2, NFE2L3, RPS23, ASRGL1, SEC22C, EXOC7, PMP22, KLHL34, SLC9A1, EPOR, NKRF, KREMEN1, AKAP5, LRTM3, MYADM, RPL27A, FFAR1, MPIG6B, TNFSF10, TSC22D3, TTLL10, IDH3G, SYTL2, KCNJ14, LSG1, LRRC57, MT-ND3, CALM3, DBNDD1, SELENOK, ZNF521, GPBP1, RPA4, CRLF2, HES1, IKZF3, CCDC169, C9orf153, CD9, ANXA2R, AZIN1, GATA1, REXO5, RASSF5, IL33R, GFI1B, BIVM, EIF3L, FAM124B, N4BP3, RPS6, GNAI1, TTLL7, RGS17, SEZ6L2, CCNI, CTNNBL1, AHNAK, OPTN, ANKRD31, UBB, HSPH1, CLCN3, RPL37A, EEF1A1, FAU, SACK1F, CAPN12, USP45, EEIG1, PTPN7, RPL32, C8G, EIF5, RPS27A, IL18R1, SULT1A2, HNRNPU, EDDM13, MT-ND4, NT5DC2, TMEM220, PRR5, SHLD3, PPP1R15A, SVOPL, CARMIL2, PRSS12, MST1R, CD274, CHMP4A, RPL23A, HS6ST1, ABCD3, ARHGEF6, BACE2, BTK, PNMT, PRKX, MLF1, TSPYL2, EPB41L1, HSD17B12, CSF1, PRELID2, JUN, ARHGEF26, PRNP, PRKAR1A, RPL29, CALB2, ZNF92, UBR4, HSPA1B, PGAP4, RUNX3, FER, SPART, ARMH1, RGS14, MYLIP, ATP1A4, BBLN, ASNS, CIAO2B, RPS12, BEX5, SOX4, TPST2, TMEM217, CPA3, TTC23L, LYL1, PAQR3, SLC2A6, NHSL3, MLC1, AREG, CHD7, PPP2R5A, NBPF1, LIF, NBEA, MAPRE3, TPSB2, EML2, MYO10, POU5F2, ENO2, SAMSN1, FHL1, BEGAIN, NDFIP2, KLB, SQSTM1, SKAP1, GARIN2, CLU, FOSB, IRF2BP1, TSC22D1, RPL35A, COL13A1, ZBTB20, PDCL, ZFYVE28, CSF2RB, LAT, ALDH5A1, RPL30, CTTNBP2, GLS2, SMIM1, PNN, TNS1, TNFRSF4, C3orf80, POLR3B, KLRG1, TUBB4B, TNIK, LAX1, TAGLN2, SLC43A3, IL1RAPL1, PPP1R26, RPL22, MTFR1L, GAMT, TNFRSF9, MAPK1, SIGLEC8, PRKCA, CTSW, TTC39B, DDAH2, SMYD3, TSPYL1, RSAD2, RPS18, EDARADD, GPR65, RPL12, GCNA, ARMH4, SLFN5, MMEL1, HEXD, ARID1B, RPL39, SLC2A3, ELF1, MAD2L1BP, CAVIN2, PLSCR4, MAG, CD44, AHR, BMPR1A, ACOT7, UBXN10, SLC5A3, ENPP3, NKD1, STMN1, RGS2, SPNS1, NSMCE1, NFE2, AMHR2, XIAP, LDHB, CFAP99, NR5A2, EDIL3, TRIM47, TLCD3A, COQ10A, KDM5B, SIGLEC6, NHERF1, MS4A2, RGS13, CASQ1, PDZK1, SPATA9, OLFM1, SGIP1, LMNA, MRPS6, CHN2, ZNF768, ASIC4, USP11, CPEB4, ZNF853, ZNF219, SRGN, HS2ST1, CFAP298, EMP3, GALNT6, ZNF264, CHST12, RPL9, PTGS2, RPL24, HSP90AA1, ADRB2, JUND, KRT19, SUMO2, RPS7, KIF13B, HS3ST1, CD82, PLEKHG4, RBM39, ODC1, C1orf21, RPL6, TTC7B, AHNAK2, DHRS9, CHORDC1, ATG9B, MYO16, CERS4, GOLGA6L9, RPS5, SRRM1, SIX5, TRIM24, TMEM154, STAP1, TPSAB1, PHKA1, BHLHE40, COL18A1, CAST, LDOC1, RPL19, TBC1D13, KY, SYTL3, IDS, DYNLT5, COX7A1, ARL6IP4, AQP8, FXYD5, COPZ2, PEBP1, RPL7A, VEGFB, DAD1, DPY19L2, MT-ND2, C12orf57, DENND1B, DNAJB6, CAMLG, PKIG, RPL7, RPL26, NTRK1, FERMT2, ANKRD9, DUSP14, RPS10, GNPTAB, EIF3E, RPS6KA5, TPSG1, EIF3D, AARD, DYNLRB2, CBFA2T3, RPL37, KIAA1549, RPL41, HDC, MT-ND1, SFTPD, MAPK12, CCDC69, RPL36AL, MT-ND5, LEAP2, PURA, RBAK-RBAKDN, DUSP10, RPS8, HSPA4L, MAPRE1, RPSA, TP53BP1, POLR3GL, CCDC92, RPS24, AGTRAP, NTM, HOMER2, DAP3, PPM1H, SAMD14, MORF4L2, SMIM3, NICOL1, RPS11, HELZ2, NHLRC4, ST3GAL4, CYP4F22, MRPL44, RSBN1, PGBD5, TIMP3, SLC24A3, FYN, CHGA, RPL3, AFF2, OSBP

Column: ADVS-12-e04088-s001.xlsx-S6-Unnamed_16
Genes (528): CIB2, HCCS, H2BC3, PSMB9, CELSR2, NME4, CXCR3, FLT3, PARM1, RPS6, NUBPL, CST7, PKP2, RPL12, RPL21, CTNNBIP1, AP1S2, SELL, IRF7, FZD3, SAMHD1, RPS18, MYL6, MAP4K1, ATP1A2, PABPC1, DBNL, SSX2IP, ITGB7, UNKL, RPS16, NDUFA2, B3GALNT2, GNAO1, CD52, SLAMF7, IFT25, ZNF366, TMEM14A, BTF3, CYB5R3, TRERF1, DNASE1L3, HLA-DPB1, MSRB1, ACTB, QPCT, FBXO16, CEACAM3, R3HDM4, NCKAP5, ANXA6, FGL2, RAD54B, RPL28, H3C1, DIPK2A, RNF8, HMGA1, RUNX3, CGREF1, ROR1, ERH, PTGER3, ASAP1, ELOVL5, ZNF285, SRM, TOX, SFT2D2, USP45, EHF, GPR82, NAAA, RAB29, FBXO27, IL2RG, HCAR1, GCFC2, HSH2D, HRH2, PAWR, ASPHD2, FGD2, TIMM17B, SLAMF8, DDT, ABRACL, IFT20, NCALD, ZNF610, RPL5, MYCL, CCND1, UCP2, SLC4A3, HLA-DRA, ACSS2, FIBCD1, ERICH5, EZH2, PTRHD1, C1orf115, ICAM3, CYYR1, CNN2, TENT5B, SCNM1, ADRB3, NIBAN1, ATP5MF, ZNF707, AIM2, WARS1, RPL3, NOLC1, CPXM1, SMPDL3B, P2RY6, RPL14, MYEF2, MAGEF1, REC8, KCNK6, MAP3K13, ANKRD20A1, MAP3K21, SHTN1, ACTR3, FAU, KRI1, TMEM229B, RPL19, LIPE, RPS3A, BIK, RPL9, MELK, CCNG2, BHLHE40, ZNF296, IL22RA2, RPL27, ASB2, RAMP1, FAM81A, FAM169A, CDKN2D, RIPOR2, ADGRG6, SYCP2L, IDO2, RPL37A, RAB11A, G3BP2, DGAT1, UNC119, LYRM4, GDI2, PPA1, PYCR1, GNAZ, IGFN1, TMEM121, PLEKHM3, SCN9A, RPL29, KIF2A, REPS1, ATP5MG, CLEC4C, RPL4, ACP3, GSPT2, PSME2, CYP2B6, KLHL11, BEND5, LCP1, SLC25A5, RPLP2, CDKL4, RGS10, CAMK2D, RPS3, RPS20, TNFAIP8, UPK3A, C1orf21, PCBP4, ATP5F1E, RPL32, EGLN3, CLCN4, RPS13, ARHGAP1, TMA7, C1orf162, IRF8, BATF3, CEP43, RPL23A, RPS7, KIAA1958, RPL10, RPS2, ADA2, VAV3, BTLA, ADAM19, PRKD3, RPS27, HLA-DOB, RPS27A, XCR1, RPS15, APOL3, PPM1M, PPM1J, MMP25, CCDC122, CD226, S100A10, RPL13A, CADM1, RAB11FIP1, FYN, NEURL4, SLC38A1, RPL11, SH2D3C, DYSF, COTL1, CACYBP, EEF1B2, NEGR1, WDFY4, VRK3, LSM6, TIMM8B, RAB15, PPP1R14A, PLEK, COX7C, RPSA, OFD1, DCLK2, TAPBP, RPS24, RPL35, RECQL4, BZW2, SCT, H3C12, MYO5B, DPP4, RPL39, HLA-DPA1, RPS14, NBEAL2, PFDN5, PRH1, RPL36, RPL6, SLC2A1, ZNF85, RPL30, LILRA4, RBM3, RPS11, HSDL2, C9orf43, CD48, PACS2, RPL7A, H2BC12, PRKAR2B, RGCC, SNX22, SMIM14, LGALS2, TLDC2, EFNA5, SMPD3, SOX4, PPP1R3G, RPL13, RPS29, LIMA1, CCL19, RPL22, CDC20B, RPS23, P2RY14, TAF1D, FBXO17, POLR1D, HINT1, SMARCA5, RPL38, HLA-DQA1, BASP1, FKBP1B, ANKDD1B, PXN, IL16, LSP1, TTLL7, ZNF711, RPS19, EFHD2, DAPP1, GPR4, SHISA4, CDH2, SERPINF1, RPL31, DOCK6, PTMA, ATP5MC2, EGFL8, SLC2A6, C2orf81, ATF5, MAP2K6, PLCD1, EIF3K, HLA-DQB1, MEIOC, C1QBP, GDPD5, CTNND2, PPP1R14B, ALYREF, ANKRD65, ACTG1, ENSA, RPS15A, KALRN, PRSS3, HPS5, ANPEP, RPL15, PHF11, GPR171, RPS21, SEMA4A, RNF5, ITGAL, PFN1, RPL41, RPL27A, RPL35A, ATG3, CHD6, RAB30, CFP, RPL8, RAB32, CSKMT, C1orf54, RPL7, RPL18, RPLP1, SMO, CORO1A, MYLK, PTPRE, RAB33A, RNF43, SULF2, BEND6, IDH3G, COX5A, RUBCNL, APOBR, CCDC73, QTGAL, DOK6, OSBP2, SNX3, MARCKSL1, CCDC126, LTB, ADISSP, UBA52, ZSCAN22, ATP5MJ, RPS5, FCRL6, SLC37A3, CYP2S1, LDLRAD4, MYD88, S100B, HLA-A, AKR7A2, RPAP3, SPIB, SPINK2, TREML2, SUB1, RPS28, ENPP1, DCTPP1, CLEC9A, MPEG1, SNX20, FAAH, TAP1, LIMD2, PSME1, CLIC3, TMSB10, CD74, PPY, KCNJ2, CCDC74A, ID2, PADI4, HCK, RPL23, MYBL1, CRIP3, CLNK, DDX42, TMEM132E, ABL1, ALG12, NET1, TMEM92, TMSB4X, RPL34, CNFN, NAGA, SEMA7A, BCL2L14, TIFAB, SLC24A4, SLC25A6, SERPINF2, CYP2E1, ITPRIPL1, MYL12A, RFXAP, TLR10, PPIA, CD2, CCDC69, RPS25, TXNDC9, H3C10, NAP1L1, TXN, RPL24, IDO1, TNXB, TAGLN2, N4BP2, EHD3, ARPC2, ST3GAL5, MCOLN2, CYFIP2, FNBP1, SYNGR2, RPS4X, ECE1, CRYBG1, TMEM273, C19orf44, KCND3, GNG5, RHOF, HLA-DQA2, ZNF467, CNR2, H2AC15, RPS9, ABCD2, P2RY10, RPL18A, ATP5PB, VAC14, SLC66A1, DBN1, DLL4, HTT, MZT2A, TCEA3, AQP3, MSL3, GCSAM, MBP, LAS1L, SIGLEC10, KRABD1, RPS8, IL18R1, CFL1, RAB7B, OST4, CPVL, RPLP0, CCSER1, VCPIP1, CPNE3, TAP2, ACAP1, CBFA2T3, ERAP2, ARL4C, TACSTD2, KLHL27, PTP4A2, PAFAH1B3, CLIC2, RPL37, RGS18, REPIN1, CNOT11, BMERB1, GSTP1, CST3, TENT5C, H2BC15, DGAT2, SPI1

Column: ADVS-12-e04088-s001.xlsx-S6-Unnamed_18
Genes (566): RAPGEF4, BHLHE40, ALOX5, ZHX3, GNGT2, COPS3, ACTB, AP1S2, FGL2, CD207, PPP1R16A, NXT1, TMA7, COX14, DAZAP2, SNX3, AXL, SNRPD2, GGTA1, HMSD, QPCT, RANBP1, SUSD3, CD69, CAP1, CD58, PHETA1, CD1B, CD1C, IL22RA2, PLLP, PFN1, DEF6, CEACAM4, GNAI2, MRM2, ARPC5, TRAPPC1, SMPDL3B, RBBP7, C12orf75, PARM1, ARHGAP9, REPIN1, CD200R1, FNBP1L, JAML, MT-ND4L, ATP5PB, NDUFB3, HIP1, RGS10, RNF5, NUCKS1, R3HDM4, UTF1, RPA3, ADGRE3, LPAR3, GNA15, COTL1, VAMP8, SNAPC4, TIFAB, NIBAN1, TRIP10, NOTCH4, HLA-DMA, TNFAIP8, POP5, ARHGEF5, HLA-DOB, MRPL16, PRMT7, TIPE2, CHL1, GHRL, SLC25A20, H2AZ2, DCTPP1, CARD9, POLR2G, NUCLEOLIN, OGFRL1, ALDH2, BRK1, SLC25A5, ITGA4, PLD4, HNRNPA1, WDR83OS, LAGE3, ZNF567, PLEK2, TBCB, RAB33A, SPINT2, SUB1, TLR10, P2RY13, G3BP2, PTPRC, OTULINL, IRAK1BP1, SRSF9, ATP5ME, MT-CYB, SMAGP, DNAJC4, INSIG2, SYNGR2, CBR3, YPEL5, PLCG2, ZUP1, TUBA1A, CTNNBIP1, PRMT2, CD86, NOPCHAP1, SNAI3, VPS35, IL2RG, MNDA, NAALADL1, OXCT1, CLECL1, SRR, S100A11, SMCO4, RBX1, IL18, NDUFB2, PTGS2, DEK, EID1, ARPC3, HLA-DPB1, CA2, RPS19, IGFLR1, KIF20B, TRIM22, ARL6IP5, JPT1, NEDD8, CLDN1, UNC119, KIF17, PPM1N, FAM89B, SPTSSB, ATP5F1C, KIAA1958, SERPINF2, PRELID1, COXFA4, CD101, AMER1, OSTC, MYL12A, TASL, GAPT, HLA-DRB1, KCNMB1, DBNL, GNG5, CAT, NT5C, ZYX, BUD23, CFL1, MT-ND4, SRSF2, TPM3, GSDMB, STN1, BASP1, YWHAH, MYL12B, NAAA, CST3, SLC18A2, LGALS2, ARPC2, POLR1D, DBI, RGS1, SGK1, MT-ATP6, SLCO4C1, CYB5B, MT-CO2, PSMC4, PYCR1, C1orf162, RPL31, SNRPD3, RSU1, ZNF793, ACY3, MACROH2A1, CLEC10A, CLIC1, LAMTOR2, RPS7, HLA-DPA1, CD1A, GTF2IRD1, TMEM258, ATP5PD, APRT, EIF4E2, PHKG2, RNASE6, TSPAN33, GADD45GIP1, CHRNA6, SLC38A1, SERPINF1, CLDND1, IL1R2, ZNF211, PPP1R14B, PON2, TMEM97, PRSS3, KBTBD8, DHRS13, SLC2A1, LY86, HLA-DOA, OPN3, SPECC1, TMEM14B, SERF2, FCGR2B, MYBL1, PLP2, PRR15, RAB32, CIAO2A, GPR171, TRAPPC6A, KIF15, MOCOS, UTP6, FNDC4, COX6C, GOLGA8Q, S100A10, BEND6, PLAC8, HPRT1, ENTPD1, PLSCR1, ERC2, PRR14, PPA1, ZNF385A, LGALS1, SRP14, COMMD6, PRKCB, RHOC, AREG, UCHL3, PDIA3, DRAP1, GPR3, CEACAM3, RPL5, RPL36AL, PTPN22, BIK, DAPP1, IL13RA1, GTF2A2, SNX20, CDC42, CNN2, CYRIB, SPINT1, TMEM156, CIAO2B, MS4A6A, TACSTD2, ATG3, ARL4C, MT-ND3, GNAI1, CYP2S1, KCNK17, NBDY, IFNGR1, BANF1, RAB31, FDFT1, FLOT2, ROMO1, P2RY14, MAP2K1, HLA-DQB2, PCED1A, SRP9, MT-CO3, ZNG1E, HNRNPA2B1, HCK, RPL23A, FKBP1A, SSX2IP, DCK, CCL17, GNAO1, PTMA, RASSF7, NDRG2, ANXA3, HPGDS, ARL14EP, BORCS8, ARPC4, TGDS, CHCHD2, REC8, APOBR, SNRPE, SUMO2, HLA-DQA2, HLA-DQA1, LSP1, C11orf58, PPM1J, FILIP1L, CDH20, GPAT3, SSBP1, CMTM3, PEA15, COMMD8, S100A4, GPX1, PPIE, SH2D4A, NRN1, RGS18, BEND5, TPI1, ST14, ICAM3, FFAR4, ATP5MC1, ABCA6, MEA1, TLE5, RPS29, CHAD, EVI2A, TUBA1B, AIF1, RTN1, CKB, SFTPD, CLSTN3, BCO2, CRIP3, CYTIP, COL21A1, SF3A3, CIB1, CISH, PPCDC, GSN, MYL6, GPR68, ATP6V0E1, HLA-DQB1, IDH3B, LST1, FKBP2, PPP1CA, SIGLEC10, ZNF562, SYNGR3, LTB, ASF1A, COMMD1, CLTB, PDCL3, GPRIN3, SUPT5H, TMEM14C, POMP, HMGN3, SVIP, IGFL2, RPS14, RAD9B, TOX, CALM1, IGSF6, MTLN, ATP5F1E, PPA2, STK38L, CDC123, NDUFA6, PPHLN1, ADRB3, RALA, RAC1, PPIB, CD74, MICOS13, CLEC4F, COMMD7, STK17B, TMEM230, COXFA4L3, RBIS, NRG4, RASAL1, RWDD1, EIF4EBP1, MT-CO1, ENHO, MCOLN2, MYCBP, RPS2, ABI3, HMGN1, RGS19, OLFM2, GOLGA8N, PSMB8, TRPC6, H3-3B, IL1R1, ACTR3, COX6B1, LAMTOR1, LIPH, PAK1, CD52, CKLF, LCP2, GCA, PKIB, CAMTA1, TM6SF1, CACNA1G, CST7, SCN9A, GLIPR1, MIA2, DOK1, ELAVL4, CHD1L, LCP1, H2BC14, B9D2, KCNE5, BLOC1S6, HEBP2, BCCIP, GAPDH, VPS29, OST4, DDX5, GTSF1, GPR82, PYCARD, PPP2R2B, CLNS1A, SH3BGRL3, CMTM6, MYL11, DNMT1, SGCA, STYXL1, CDK2AP2, PRKAR2B, RPS13, ARHGEF35, TYROBP, TMSB10, SUZ12, SSR1, HLA-DRA, IFT20, SLC8A1, MT-ND5, ATP5MG, CTSH, HLA-DRB5, UTS2, CD2, CXCR3, ITGB2, RPS27, POLE2, EDF1, TMEM8B, CDH1, ATP5PF, C1orf115, HLA-DMB, ACAP1, HINT1, RPS15, ADGB, CCND3, HVCN1, P2RY6, CLEC5A, BRI3BP, GSTP1, PABPC1, IKBIP, CAPZB, ATXN10, RPL15, HNRNPK, FAM162A, CNOT8, ALOX5AP, FLT3, SUCNR1, CD1E, STK17A, PLA1A, ANKRD22, PTGER3, CACNA2D3, PPIA, GDI2, LIMD2, UQCRH, ARF6, PRR13, GPT, TMSB4X, PPP1R14A, GPR183, PSMB9, S100B, ARHGDIB, PSME1, SAMHD1, PDLIM7, REEP5, VASP, LSM7, FCER1A, ARLN, GEMIN7, RPL14, ATP5MF, CYFIP2, S100Z, PARK7, FUT7, SPI1, LDLRAD2, S100PBP
